Paper: PMC4963832
Source: Rummagene, which extracts columns of genes from supplementary tables. Genes are given as human symbols even where the study used another organism, and not in the table's order.

Column: toxins-08-00199.nxml--CSC_Marker
Genes (5): CD24 CD34 CD44 PROM1 THY1
